Paper: PMC4824358
Gene lists read by software from the paper's tables and supplementary files (Rummagene). Names were converted to human gene symbols, whatever the organism studied; row order is not kept.

Column: pgen.1005852.s006.xlsx-745papers-Gene
Caption: different rare variants in a particular gene can cause the same disease or phenotype (**S1 Table**)  Literature search and details about papers used in the study.(XLSX)  Click here for additional data file
Genes (130): WDR45 ANKRD11 KMT2A GRIN1 GATA2 GNAL SMARCA2 GJC2 TGM6 FLNC NOTCH2 PDE4D KCNT1 TMC6 PLCB4 PLD3 IFIH1 RAD51 CHD2 ADNP ACTN1 MAFB YAP1 FBLN5 AKT3 GATA4 PRRT2 BTNL2 SF3B4 RIGI ABCA1 NFKB2 FAM111B PIK3R1 DYNC1H1 KCTD1 NFXL1 DCTN4 TNNI3 ATP1A3 TCF12 HCN1 TNXB PTDSS1 KAT6B TNC DNAJC5 SLC26A2 GJA1 STX1B KIF11 MATR3 APOA5 MKRN3 TRPV3 ARID1B GUCY2C TBK1 SOX11 PHF6 CSF1R SNRPB SCN8A RTN2 ABCB6 ASXL1 BAG3 COPA DEPDC5 PTH1R SCN11A EFTUD2 POGLUT1 ABCC9 VCP ADAM10 MVK CTCF EZH2 GABRA1 AFF4 SETD5 ITPR1 TGFB3 NOTCH3 KCND3 FUS PIEZO2 CARD14 PIGA ARHGAP31 POFUT1 TENM4 HIVEP2 SRCAP SYT2 DNM1 HNRNPK KIF22 NR2F2 PURA DNAJB6 TGFB2 SMAD3 ANLN FAN1 TMEM240 SUFU TOPBP1 DNMT3A TTN PARN CIZ1 SETBP1 WNK1 GNB4 SLC35A2 DNMT1 KLHL3 KCNJ6 ANO3 NOTCH1 KAT6A AQP5 NRG3 TNPO3 PDGFRB GDF2 ACTB PFN1
